Source: Rummagene, which extracts columns of genes from supplementary tables. Genes are given as human symbols even where the study used another organism, and not in the table's order.

Genes (5): CD28, CD4, CD8A, PTPRC, SDC1
Column: Table1.docx-0-Antibody

Paper: PMC13534016
